Paper: PMC6354700
Gene lists read by software from the paper's tables and supplementary files (Rummagene). Names were converted to human gene symbols, whatever the organism studied; row order is not kept.

Column: mmc2.xlsx-Sheet1-Gene
Caption: (see Transparent Methods, Figure 1A for hybridization scheme and Tables S1 and S2 and **Data S1**)  Data S1: Full RNA-Targeting Probe Sequences Used in the Study, Related to Figure 1Shown are the 10 probes used for each of the 14 GPCRs. Upper case denotes flanking tail parts, and lower case denotes RNA-targeting region. Attached as a separate excel file
Genes (14): OPRD1 NTSR1 LGR4 GPR50 S1PR1 F2RL1 P2RY8 GPR141 F2RL3 GPR176 CELSR2 FZD1 ADORA2B GPR160
